Paper: PMC4292772
Source: Rummagene, which extracts columns of genes from supplementary tables. Genes are given as human symbols even where the study used another organism, and not in the table's order.

Column: fgene-05-00425.pdf-8-SF-1
Genes (5): BPTF, KLF4, RREB1, SOX10, SRY
